Source: Rummagene, which extracts columns of genes from supplementary tables. Genes are given as human symbols even where the study used another organism, and not in the table's order.

Genes (6): CCL2, CD86, CXCL6, IL1B, IL1R1, NOS2
Column: RA-OLF-D6RA03535C-s001.pdf-0-Gene; RA-016-D6RA03535C-s001.pdf-0-Gene

Paper: PMC13402987
